Paper: PMC9583556
Source: Rummagene, which extracts columns of genes from supplementary tables. Genes are given as human symbols even where the study used another organism, and not in the table's order.

Column: 12864_2022_8933_MOESM1_ESM.xlsx-Table_S1-Unnamed_1
Caption: After quality-control filtering of the 9,060 collected TF ChIP-seq datasets (Table S**1**)  Additional file 1: Table S1. Summary of TF ChIP-seq datasets of mouse cell/tissue types. Table S2. Unique motifs (UMs) matching known motifs of TFs in the Hocomoco and JASPAR databases
Genes (676): ABCC9 ACSS2 ACTB AEBP2 AFF3 AFF4 AHR AICDA AIRE AR ARID1A ARID3A ARID4B ASCL1 ASCL2 ASH1L ASH2L ASXL1 ATF2 ATF3 ATF4 ATF7 ATF7IP ATOH1 ATRX AURKB AUTS2 BACH1 BACH2 BARX1 BATF BATF3 BAZ1A BAZ1B BAZ2A BCL11A BCL11B BCL3 BCL6 BHLHA15 BHLHE40 BHLHE41 BMAL1 BMI1 BRCA1 BRD2 BRD3 BRD4 BRD9 BRDT BRWD1 BTAF1 CAPG CBFA2T2 CBFB CBX1 CBX2 CBX3 CBX5 CBX6 CBX7 CBX8 CCNK CDC73 CDK7 CDK8 CDK9 CDX2 CDYL CEBPA CEBPB CEBPD CEBPE CEBPG CHD1 CHD2 CHD4 CHD7 CHD8 CHRM2 CLEC4F CLK1 CLOCK CREB1 CREBBP CRTC2 CRX CRY1 CRY2 CSTF3 CTCF CTCFL CTNNB1 CTR9 CUX2 CXXC1 DAXX DDIT3 DDX21 DDX5 DGCR8 DICER1 DLX3 DLX5 DMC1 DMRT1 DMRTB1 DNMT1 DNMT3A DNMT3B DNMT3L DPF2 DPPA2 DPY30 DROSHA DZIP3 E2F1 E2F3 E2F4 E4F1 EBF1 EBF2 EED EGR1 EGR2 EHF EHMT2 ELF1 ELF4 ELF5 ELK1 ELK3 ELK4 ELL ELL2 ELL3 ELOB EOMES EP300 EP400 EPOP ERCC3 ERF ERG ESR1 ESR2 ESRRA ESRRB ETS1 ETS2 ETV2 ETV4 ETV5 ETV6 EZH1 EZH2 FEZF2 FGFR1 FLI1 FOS FOSB FOSL2 FOXA1 FOXA2 FOXA3 FOXD3 FOXF1 FOXG1 FOXK1 FOXL2 FOXO1 FOXO3 FOXP1 FOXP3 GABPA GATA1 GATA2 GATA3 GATA4 GATA5 GATA6 GFI1 GFI1B GLI1 GLI2 GLI3 GLIS3 GMNN GPS2 GRHL2 GRHL3 GRIP1 GSK3B GTF2A1 GTF2B GTF2E2 GTF2F1 GTF3C1 H1-0 H1-3 H2AX H2AZ1 H3-3B HAND1 HAND2 HCFC1 HDAC1 HDAC2 HDAC3 HDAC9 HELLS HES1 HEXIM1 HEY1 HEY2 HHEX HIF1A HIRA HLF HMGA1 HMGA2 HNF1B HNF4A HNF4G HNRNPL HNRNPU HOPX HOXA13 HOXA9 HOXB4 HOXB5 HOXC9 HOXD11 HOXD13 HRAS HSF1 HSF2 IKZF1 IKZF2 IKZF3 ING1 INO80 INSM1 IRF1 IRF2 IRF3 IRF4 IRF7 IRF8 ISL1 JARID2 JMJD6 JUN JUNB JUND KANSL3 KAT2B KAT5 KAT8 KDM1A KDM2A KDM2B KDM3A KDM4A KDM4B KDM4C KDM4D KDM5A KDM5B KDM5C KDM6A KDM6B KLF1 KLF15 KLF3 KLF4 KLF5 KLF6 KMT2A KMT2B KMT2C KMT2D LBR LDB1 LEF1 LEO1 LHX2 LHX3 LHX6 LMNA LMNB1 LMO2 LMX1B LUZP1 LYL1 MAF MAFA MAFB MAFF MAFG MAFK MAPK8 MAX MAZ MBD1 MBD2 MBD3 MBD4 MBOAT4 MCRS1 MECP2 MED1 MED12 MED23 MED26 MEF2A MEF2C MEF2D MEIS1 MEN1 METTL3 MITF MLLT3 MORC3 MPHOSPH8 MRTFA MRTFB MSL1 MSL2 MSX1 MTA2 MTF2 MTOR MXI1 MYB MYBL1 MYC MYCN MYF5 MYO1C MYOD1 MYOG MZF1 NACC1 NANOG NBN NCAPD3 NCAPH2 NCOA1 NCOA2 NCOA3 NCOR1 NCOR2 NELFA NELFB NELFE NEUROD1 NEUROD2 NEUROG2 NFATC1 NFATC2 NFE2 NFE2L2 NFIA NFIB NFIC NFIL3 NFYA NFYB NFYC NIPBL NKX2-1 NKX2-2 NKX2-5 NKX3-1 NKX3-2 NKX6-1 NLRC5 NLRP3 NONO NOTCH1 NPAS2 NPAS3 NPAS4 NR0B1 NR0B2 NR1D1 NR1D2 NR1H2 NR1H3 NR2F2 NR3C1 NR4A1 NR5A1 NR5A2 NR6A1 NRDC NRF1 NSL1 NUCKS1 NUP153 NUP98 OGT OLIG2 ONECUT1 ONECUT2 OSR1 OTX2 OVOL2 PAF1 PARP1 PARP14 PAX3 PAX5 PAX6 PAX7 PAXIP1 PBRM1 PBX1 PBX3 PCGF2 PCGF6 PDX1 PER1 PER2 PHC1 PHF19 PHF20 PHF5A PHF6 PHF8 PHIP PHOX2A PHRF1 PITX1 PKNOX1 PML POLR2A POLR2B POLR3A POLR3D POLR3G POLR3GL POU2F1 POU3F1 POU3F2 POU3F3 POU5F1 PPARA PPARG PPARGC1A PRDM1 PRDM13 PRDM14 PRDM15 PRDM16 PRDM4 PRDM5 PRDM9 PROX1 PSMB1 PTF1A PWP1 RAD21 RAD23B RAD51 RAG1 RAG2 RAP1A RARA RARB RARG RB1 RBBP5 RBFOX2 RBPJ RBPJL RCOR1 RCOR2 REL RELA RELB REPIN1 REST RFX1 RFX2 RFX3 RFX5 RFX6 RIF1 RNF2 RORA RORC RUNX1 RUNX2 RUNX3 RUVBL1 RUVBL2 RXRA RXRG RYBP SALL1 SALL4 SAP130 SAP18 SAP30 SATB1 SATB2 SCML2 SETD1A SETDB1 SF1 SFMBT1 SHOX2 SIN3A SIN3B SINHCAF SIRT1 SIRT6 SIX1 SIX2 SIX4 SLC44A1 SLC5A5 SMAD1 SMAD2 SMAD3 SMAD4 SMARCA4 SMARCA5 SMARCAD1 SMARCB1 SMARCC1 SMARCC2 SMC1A SMC1B SMC3 SMC5 SMCHD1 SMYD2 SMYD5 SOX10 SOX11 SOX17 SOX2 SOX3 SOX4 SOX6 SOX9 SP1 SP7 SPEN SPI1 SPIB SPIN1 SPNS1 SRC SREBF1 SRF SRSF1 SRSF2 SS18 SSRP1 STAG1 STAG2 STAT1 STAT2 STAT3 STAT4 STAT5A STAT5B STAT6 SUMO1 SUMO2 SUPT5H SUPT6H SUV39H1 SUV39H2 SUZ12 TAF1 TAF10 TAF12 TAF2 TAF3 TAF7L TAF9B TAL1 TASOR TBP TBR1 TBX19 TBX20 TBX21 TBX3 TBX5 TBX6 TBXT TCF12 TCF3 TCF4 TCF7 TCF7L1 TCF7L2 TDG TEAD1 TEAD2 TEAD4 TEC TERF2 TERF2IP TET1 TET2 TET3 TFAM TFAP2A TFAP2C TFAP4 TFCP2 TFCP2L1 TFE3 TGIF1 TGIF2 THAP1 THAP11 THRA THRB TLX1 TMPRSS4 TNFSF11 TNNI2 TOP1 TOP2A TOP2B TP53 TP63 TRIM28 TRIM33 TRIM63 TWIST1 UBTF USF1 USF2 USP16 USP7 UTF1 VDR WDR5 WIZ WT1 XBP1 YAP1 YY1 ZACN ZBTB16 ZBTB17 ZBTB2 ZC3H11A ZFAT ZFP42 ZFP57 ZFPM1 ZFX ZIC1 ZIC2 ZIC3 ZKSCAN1 ZMIZ1 ZMYND8 ZNF143 ZNF322 ZNF335 ZNF384 ZNF431 ZNF568 ZNF683 ZSCAN5B
